Paper: PMC10694497
Source: Rummagene, which extracts columns of genes from supplementary tables. Genes are given as human symbols even where the study used another organism, and not in the table's order.

Column: mmc2.xlsx-Supplementary_table_2-Unnamed_1
Caption: a 200-gene steroidogenic and medullary signature. See also Figure S7 and Tables S1 and **S2**  Table S2. Steroidogenic and chromaffin signatures, related to Figure 5List of steroidogenic (left) and chromaffin (right) genes used to generate the signatures
Genes (198): ALCAM, HSPB6, CNBD2, PPP1R14A, DDIT3, CREM, GRIK1, MSMO1, MEIS2, MRAP, TPM1, DUSP4, BEX2, DST, TNNI3, LIMS1, FDX1, MYH7B, GSTA1, TM7SF2, CYB5D2, SCD, CCND3, SULT2A1, CPEB4, G0S2, SNCG, RAMP1, ATP1B1, CTSC, BIRC7, PPIF, DUSP9, STAR, TBX3, CKS2, IGFBP2, GSTA4, ASB4, EEF1A1, SMIM1, CTSA, TSPAN13, CYP21A2, PTS, TMEM14A, IGF2, BST2, MDK, COL2A1, TPM2, MGST1, TWIST1, CYP17A1, FHL2, CYP11A1, GADD45A, CMC1, PEBP1, HMGCS1, BTG2, PLA2G1B, FDPS, INSR, VSNL1, RAB38, IL11RA, TUBB4A, ATF5, AQP11, MT1E, GLRX, MT3, NEFM, PROX1, HMGN2, RARRES2, SERPINA5, RPS27L, ST3GAL4, KRT8, SIGLEC11, GADD45G, DLK1, INHA, PRKAR2B, TKT, ENO3, PEG10, C7, RPL7A, TCEA3, AMHR2, PGRMC1, PTPN7, TMEM14C, CYP11B1, RPL10, SCARB1, APOA1, LDHB, HSPD1, BAMBI, PHLDA1, TMEM47, HERPUD1, APOC1, KLF6, RPLP1, PEG3, TMEM41A, TIMP1, EGR1, MIF, RPL3, MEF2C, LIMCH1, COL15A1, TNFRSF12A, NPR3, SPINK4, MSX1, PLAGL1, RPL13, HSD3B2, MYL9, MME, CPM, EPCAM, TMEM14B, LRRN3, DAB2, TSC22D3, XBP1, DHCR24, MOB4, CIMIP2B, HOPX, CD83, ARHGAP18, LY6E, IL17B, TSC22D1, REEP6, PLP2, AGRP, CCNE1, CDKN1C, ARL6IP1, FDXR, IER2, RPS3A, PPP1R1A, HSPB1, DNAJB9, ZG16B, RPL10A, RHOB, POR, MZT1, PKM, CADM1, APOE, PLTP, ALDH1A2, CITED2, KCNH2, SQSTM1, NOSTRIN, TIMP3, C11orf96, RHOD, RPS18, SYNGR1, RALYL, SH3BP5, RPS23, NR0B1, CTNNB1, S100A13, MGARP, CCDC74A, TRIAP1, VCAN, UGCG, CPB1, HSPE1, MT2A, CKS1B, CALM2, CLEC11A, TTN, GPC6, CMTM8, TINAGL1, RDX, MGST3, APP

Column: mmc2.xlsx-Supplementary_table_2-Unnamed_2
Genes (622): SDCBP, CCT5, GTF3C6, NDUFB9, ATP5MC1, SCPEP1, MRPL34, FDPS, NDUFB4, ATP6V1D, CIMIP2B, ATP5MC3, MT3, DARS1, GADD45GIP1, LY6E, ADI1, EIF5A, RWDD1, HIF1A, BST2, BEX4, BEX2, MT-CYB, TCEAL9, MRAP, DDB1, CNIH1, NDUFB5, PSME1, PAICS, IMMP1L, NR0B1, ANXA5, MLF2, CTNNAL1, RDH11, TUBB4A, BEX1, NDN, MRPS33, TSPAN7, ATP6V0B, MDH2, PLP2, TARS1, SCOC, FAM162A, SERF2, ATP5ME, MT-ND1, STIP1, IMMT, SF3B5, MRPL50, PELO, CDC123, NDUFB11, ATP6V1E1, TCEAL4, CADM1, SAP18, SAT2, MZT2B, DCAF13, DLK1, PSMB5, HIGD2A, CIAPIN1, MAP1LC3B, MRPL27, SMS, CYRIB, PLEKHB2, PSMD10, NAA50, SKP1, NBDY, MGARP, C19orf53, PSMA5, ACAT1, POR, SRP19, REEP5, EIF6, NDUFAF3, CLNS1A, COXFA4, ATP5MC2, UQCRC2, ITGA1, TMEM237, MT-ND4L, OSTC, ATP5MG, PGK1, SMIM30, DGUOK, SLC23A2, MT-ND4, AK6, SH3BP5, IFT25, RDX, TMEM14A, CHCHD1, TPM2, SPCS1, MRPL22, COX17, SERPINA5, MORF4L2, SULT2A1, PEG10, RTF1, PDIA6, EIF1B, SEPTIN6, ERH, PSMA2, ZNG1A, ZNHIT3, HADHB, TOMM7, EIF4A3, RPL36AL, MRPL17, DCTD, MGST3, XRCC6, BORCS7, MC2R, RTL8C, COX6A1, ORMDL2, MRPL14, SNRPD3, GHITM, SSB, INHA, HOPX, ISCU, GRPEL1, CD83, RBX1, COX14, ATP1B1, EIF3M, MICOS10, FDXR, ETFRF1, ARF4, ELP1, GAPDH, CAMTA1, TUFM, RBP1, WDR83OS, CTSA, C1D, CLRN1, EMC7, KLHDC8B, HSPE1, CETN2, NDUFB1, POLR2C, AMHR2, PARK7, DSTN, PHPT1, HDDC2, ECI2, PPIF, UQCRFS1, MT2A, IDH1, SON, UCHL3, IFI27L1, BZW1, ACADM, CMC2, CTNNB1, AAMDC, RANBP1, TIMM13, DDIT3, TSPAN13, MRPL32, CNBP, SRP14, MYL12B, SLIRP, GLRX, TMEM41A, ARFGAP3, HNRNPA2B1, PLAGL1, CISD1, TSG101, HACD3, CYP11A1, MCFD2, PTS, MSMO1, UBE2L3, PON2, BCAP31, GLRX3, CYC1, SNRPD1, PAIP2, APRT, SEC61G, ATP6V1G1, CD46, CCDC90B, RPL36, MGST2, ALDH3A2, VAPA, SMIM10L1, ILF2, NRCAM, FKBP10, TMEM9, NAA38, TMBIM6, GSTK1, ATP6V1F, ORMDL1, SIAH2, HNRNPC, TMX2, GTF2A2, METTL9, LLPH, ACP1, TMA7, BCCIP, ATP5F1C, UQCR11, NIPSNAP3A, PSENEN, COX20, CCT2, MYL9, UGCG, CCT3, LAGE3, ATP5F1B, NDUFB2, PKM, NDUFC2, PSMA7, GNL3, POLR1D, NHP2, RHOBTB3, CIAO2B, PRDX5, NDUFS2, MRPL41, DAAM2, POLR2L, MRPS22, DNAJB4, NAA20, LAPTM4A, SRSF9, BOLA3, SRSF1, NDUFS5, PPIB, NDUFAF4, CREM, CDKN1C, EIF2S2, MOB4, MRPL42, MRPL24, FKBP3, TXN2, SF3B6, PRDX4, SELENOK, ST3GAL4, APOC1, BNIP3, PEG3, SKIC8, ATP6AP2, ZC3H15, SELENOT, FKBP2, IDI1, SQLE, VDAC1, TOMM34, TGFBR3, CYP21A2, MRPL20, TSTD1, AP2M1, ATP5MF, OTUB1, MRFAP1L1, SURF4, PGAM1, TMEM245, COL15A1, RHBDD2, RPS27L, RAB38, NELFE, EMC3, HMGCS1, OCIAD1, MRPL51, ELOB, PPP2R1A, MMADHC, SEC63, CCT6A, NSDHL, HSPD1, MDH1, FDX1, RARRES2, COA4, ATP5F1A, UBE2V2, OAZ2, NOSTRIN, TRMT112, COMT, UQCRQ, MT-ND5, COX7C, SNU13, MGST1, TXNDC17, ATP5MK, MT-ATP6, TMEM147, CDH2, SSR4, CISD2, SOAT1, NOP16, DERL2, BEX3, ARL3, DUSP14, SNX5, PEA15, LDHB, STMP1, MRPS11, PAPSS2, DDX5, SFT2D1, NOP58, UBL5, VDAC2, TMEM208, COX8A, ALDOA, POLR2K, ATF4, PRKAR1A, TCEA3, APOE, AHSA1, LTAP1, SUPT4H1, MRPS18B, SRP9, ERG28, SSBP1, ATP5MJ, KTN1, LEPROTL1, PSMD7, TMEM87A, NDUFA1, TMCO1, MAGED1, PSMA3, POLR2H, ITGAE, MESD, OST4, RUVBL2, CIBAR1, DAD1, NDUFB3, RER1, SOD1, NDUFA12, ALG13, GALNT2, MRPL57, SUB1, ECHS1, ATP1B3, AP1S1, FH, PDCD5, STAR, ACAT2, SNCG, DDX24, MT-ND3, SDF2, RBM47, AKR1B1, NME1, NEDD8, MRPL47, EEF1E1, ARL6IP5, ALG5, DHCR24, HIGD1A, CWC15, OSER1, COPE, HMGCR, RNF5, HIBCH, SNRPG, PIGF, PNKD, MRPL33, EIF5B, LDHA, HSBP1, ENO1, DNAJC12, UQCR10, TIMM17A, SNRPC, PSMB1, HSD17B12, FADS2, B4GALT5, SYAP1, RABGGTB, PRMT1, ATP5PF, TSC22D3, PEBP1, CD59, TMEM106C, ADSL, GSTA4, TIMM17B, PSMB6, C14orf119, PSME2, LMAN1, TMEM97, NDUFS8, ALDH1A2, ESD, ITGB1BP1, GNAI1, BBS2, SSR3, NARS1, TRAPPC4, GPC6, TNFRSF12A, SEC62, POMP, SLC2A1, BTG3, NDUFA2, TNNI3, POLR2J, MT-ND2, ARL1, ELOC, PRDX2, RAB18, RBBP7, GRB14, TAF9, TMEM120A, GRHPR, CD63, QPRT, SNRPB, PIGP, SNRPF, RBM8A, NPR3, RAN, PRDX3, HMGN3, RPN2, PTP4A1, CPB1, EIF3I, RNF7, ROMO1, TPI1, SDHC, PBDC1, ASB4, ARL2BP, DPM1, LDLR, MRPL36, PSMA4, LAPTM4B, CHMP2A, PMPCB, MRFAP1, NDUFA11, PCCB, GAR1, COX7A2, PA2G4, TRAPPC2L, IFI27L2, RGS2, DNAJC19, MRPS18C, EIF3J, TBCA, LAMTOR5, C5orf15, CIB1, MT-CO1, C1QBP, SUMO1, CCND3, NDUFC1, VBP1, UQCC2, ANAPC16, PSMD6, KGD4, SPAG7, ACADVL, FDFT1, ATP6V0E1, CYP17A1, ATP6V0D1, JMJD6, SNRPN, LSM1, CYB5B, MAGEH1, MRPS23, LAMTOR3, SEC61B, PSMD14, PDHB, NOL7, VCAM1, NDUFAB1, CCT8, CBX3, NDUFA6, ANAPC13, GTF2H5, HSPA9, BUD31, SCCPDH, TMEM14B, SELENOS, TMEM258, MT-CO3, CYP11B1, ALAS1, TMEM167A, SCARB1, COX7A2L, MT-ATP8, RPL26L1, ELOVL5, CKS2, LIMS1, NDUFA5, PSMB7, EBP, DDT, DECR1, PLIN3, TIMM23, UQCC5, MT-CO2, BTF3L4, DHCR7, NUCLEOLIN, SPCS2, MIF, TIMM8B, UBE2N, MRPL13, CHCHD2, ERGIC1, SGCE, COX5B, RPS26, ECH1, CMSS1, SMIM26, EIF2S1, DLD, HSPB6, BCHE, REXO2, SYPL1, NME4, TIMP3, STOML2

Column: mmc2.xlsx-Supplementary_table_2-Unnamed_3
Genes (759): ERF, RIMS2, HDHD3, TXNDC17, CYP17A1, RPL7A, HADHB, MRPL32, MIF, DNAJC19, TPM2, ACTR10, NFU1, ADI1, MPC2, TAX1BP1, RBBP7, GNAI1, TMEM14C, ETFA, SELENOK, STOML2, MRPS18A, MMADHC, PMM1, COX7C, PIGH, SEC61G, DAD1, TFG, ALDH9A1, CCND3, MRPL54, MCFD2, POLR1D, PRDX3, RPL29, MIMS2, CCT8, PTGR1, MBOAT7, MAGED1, AKR7A2, MRPS18B, ZNF503, GSTA3, CYSTM1, DCTN3, SCCPDH, PIGP, HSPA9, COMT, TOMM34, TUFM, FIS1, MTCH1, EIF3M, MZT2A, TMEM59, CIRBP, DRG1, MRPL42, MT-ATP8, FDFT1, EEF1D, FDXR, TRMT112, PGRMC1, NAA38, ST13, MT-CO1, TBX3, ATP5F1A, OST4, NDUFB6, MGST3, MRPS33, IAH1, EPHX1, CYP21A2, CCDC25, ATP5IF1, NELFCD, SNX5, BORCS7, CBX3, TCEAL4, ATP5MK, AHSA1, CITED2, MAP3K13, HSPB1, PTOV1, MRPL13, SMIM14, RDX, HIGD1A, MRPL33, TRAPPC2L, MT1E, CCNDBP1, CFL2, PPA2, RAB11A, FHL2, FMC1, UROD, POLDIP2, MPST, SPCS1, DAP, PRDX5, GHITM, UQCRFS1, SH3BGR, SSR4, CNIH1, CLEC11A, CMSS1, ETV1, OCIAD2, VSNL1, HSD17B11, AK6, TMEM258, LSM5, RGN, MRPL43, PRDX2, SNRPN, COL15A1, COPZ1, EMC7, HSPB7, C12orf57, SYNGR1, DHCR24, NDUFV1, RER1, UBE2B, TIMM17A, ZNF275, NPM1, CLNS1A, EGR1, ST3GAL4, SH3BP5, MRPL57, CNBP, ALAS1, MOCS2, SPTSSA, MYL12B, FADS1, TOB1, GABARAPL2, MAOB, MT-ND6, MRPS6, MRPL16, MT-CO2, KLHL7, ZNHIT3, ALDH2, RPL23A, LY6E, ATRAID, VAMP2, SULT2A1, ECI2, AKAP7, NUDC, SDF2, PYCR2, RAN, NIT1, MRPL49, RPS26, ITGAE, GSTA4, DYNLT3, AP2M1, CSRNP1, TIPARP, POLR2J, RTL8A, HDDC2, EIF2S2, HIGD2A, RPS25, TMCO1, THYN1, VCAM1, BAG1, RGS2, MAGED2, BEX1, CD63, SEC63, RHBDD2, FAM162A, MRPS2, VSTM4, MTX2, BBLN, MYL9, MRPS34, LSM4, NAXE, MT-ND5, ABCF3, WHRN, NTMT1, CD46, PNKD, S100A13, NDUFB11, TM7SF2, TLN1, GADD45G, MED4, RTF1, CYP11A1, RPS8, TMEM230, IMMT, ATP5F1C, COMMD6, ST3GAL5, HINT1, GRSF1, SKIC8, PDCD6, DDIT3, SOCS2, UBB, SPSB3, COA4, CUTA, HSF1, CPB1, ECH1, ARRDC3, MRPL22, CLU, PLP2, MT-ND1, RPL13A, PHLDA1, MRPS21, MRPL24, RPL3, NDRG2, MT1X, UQCR10, TMEM14B, PSMA2, NDUFA8, C8orf33, CLTB, MDH2, NDUFC1, SOAT1, POLE4, RPL35A, RPL18, TMEM120A, PAM, UBE2V2, HIBCH, SUMO1, BTG1, IDH1, DHRS7, KLHDC8B, SORBS2, SMIM10L1, CHCHD2, HMGN3, DCTN2, JUNB, PLIN3, EZR, COX20, C5orf15, TMEM9, ATP5MC1, SF3B6, CCDC12, RAB38, NDUFA5, TUBB4A, ANAPC11, H3-3B, DYNLRB1, MT-CYB, CTNNAL1, CYC1, CNN3, ZNF331, NDRG4, MTFR1L, BTG3, MT-ND2, FUNDC2, MANBAL, ALDH3A2, FBXO7, TPI1, NDUFB5, NUDT4, DPY30, TBCA, XRCC6, MLF2, DHCR7, KLHDC2, TIMM13, METTL9, CIB1, DDX5, TIMM8B, MT-ND3, CYB561A3, GTF2H5, DPM3, NDUFA11, ITFG1, GALM, APRT, ANAPC13, NDUFA6, COPS6, MC2R, MZT2B, COX7A2L, PRMT1, F11R, CHID1, SAP18, HSPD1, PDHB, MRPL4, ACYP2, GNPTG, PTP4A1, ACADVL, PLEKHJ1, NUDT16L1, TOMM7, RNF167, TMEM245, HNRNPA0, EMC10, EPHX2, CAMTA1, CHMP2A, ITGB1BP1, MRPS26, NDUFB1, NREP, MDH1, COA3, OPTN, GADD45B, FOS, IP6K2, CISD1, PRDX4, VDAC2, NDFIP1, RTL8C, HINT2, OCIAD1, GOT2, MT-CO3, ARF4, REXO2, PDCD5, QPCT, TERF2IP, MRPL51, HACD3, RAB18, TMBIM4, ATP5MJ, RND3, ACAT1, NDUFV2, FNDC4, STIP1, RNF5, SCOC, RDH11, MDK, UBL5, BCHE, KRT8, DLD, PKIG, COQ4, SCAMP3, MRPS22, LYPLAL1, POLR2K, CCNL2, RAB34, BAD, SMIM30, NDUFAB1, TSPAN12, ARL3, SRI, LRMDA, EIF1B, C1orf21, SMS, REEP5, UCHL3, EIF4A2, TCEAL3, SEPTIN6, PEG3, RARRES2, BEX3, NTPCR, HSBP1, POLD2, ELOVL5, TMEM237, LAPTM4A, TMEM14A, ADGRV1, CISD2, GLT8D1, ERGIC1, ARL2, BEX2, KCNJ5, ETFRF1, WDR45B, NME3, MORF4L1, SKP1, HDAC2, UBAP1, COX14, DYNLT1, ELOC, HSD17B12, ECHDC2, PEBP1, PPCS, RNF7, NIPSNAP2, MRFAP1L1, ARL6IP1, PEG10, MRFAP1, RPL36AL, SCD5, CERS2, SDHA, RPL37A, CD55, WDR83OS, ATP6V1D, SHISA4, RPS5, VPREB3, CCDC28A, PCCB, SDHC, SMDT1, BNIP3, NQO2, BABAM2, CHGB, ROMO1, NDUFS5, RTRAF, TMX2, ETFB, CUEDC2, GSTA1, ORMDL1, P3H2, MRPS28, GEM, FADS2, OXR1, ARPC1A, CTSF, HMGCL, GADD45GIP1, CD320, ELP1, DNAJC12, MRPL50, TPD52L1, TSPAN7, ATP6V1G1, DLK1, DDB1, MTIF3, ACAT2, CCT7, AAMDC, GRPEL1, AKR1B1, DSTN, STUB1, CYP11B1, SRSF9, METTL26, MT-ND4, MRPS18C, KRT18, POLR2G, SNU13, TIMMDC1, DMAC1, NDUFS4, PPP1R14A, RPS27L, GLO1, NDUFAF3, TRAPPC4, TEX264, SRSF10, TMEM205, TCEAL8, NDUFC2, CBY1, PSMB5, HIBADH, SCARB1, RPL5, RHOB, TSPAN13, BEX4, TUSC3, PARK7, MPV17, IFI27L2, GRB14, COPS8, EBP, ISCU, ALG5, EIF4A3, ESD, PPP2R1A, TSEN34, MRPL20, CCDC90B, TIMP3, NDUFB2, TMEM134, NBDY, PAIP2, CIMIP2B, SMIM19, SRP14, ACADM, ISCA2, LGALS3BP, TMEM138, RUVBL2, AMHR2, CMAS, GSTM3, RBP1, DCTD, QTRT1, TMED4, NIPSNAP3A, SNRPG, MRPL40, EBPL, NDUFS8, ATP1A1, NDUFB4, JAGN1, SYAP1, FH, ATP5PB, TSTD1, YWHAQ, SOD1, UQCRQ, KCNK3, SSR2, CDKN1C, SMPDL3A, NDUFS2, CYP11B2, ASPH, HSPE1, EXOSC7, FAAP20, RPAIN, STAR, MCRIP2, ATP5F1D, ARL1, BUD23, VAPA, TRAPPC2B, LAGE3, AFG3L2, ATP5PF, MMAB, EMC6, SRP9, MT-ND4L, MPG, SCPEP1, SEC11C, GRHPR, ZNF428, H1-0, ZFP36, KCNQ1, FSTL1, DXO, NHP2, NR4A1, NDUFA10, CNIH4, ZCRB1, YIPF3, SARAF, LDHB, BHLHE40, ZNG1A, DGUOK, TMEM147, NME4, IDI1, PFN2, PHYH, SNRPE, EEF1E1, MYC, SDR39U1, SLC25A3, DDX24, COX17, SERPINA5, RPL36, HADH, CFDP1, ING2, GPCPD1, DCXR, MGARP, ERGIC3, MT2A, CCDC107, POLR2H, UNG, OAT, CDK2AP2, PTS, MRPL37, PTRHD1, MSMO1, MOB4, EDF1, ACP1, BTG2, SPARC, ERG28, C11orf96, MTRES1, ALKAL2, GALNT2, SAT2, SUCLA2, INHA, ANAPC16, PHPT1, RPL41, NR4A2, CCT3, LTAP1, SLC25A39, SMIM26, MT3, ATP5ME, MFF, POLR2C, FKBP2, PCBD1, ARFGAP3, SPAG7, FDX1, ITM2C, TCEAL9, MORF4L2, PSMB7, SPINT2, CDK4, C1QBP, NEDD8, UQCC5, PON2, CISD3, MRPL46, NOSIP, BBS2, TXN2, DECR1, CKS2, PMVK, CREM, GJA1, RPL24, SELENOS, METAP2, TSPAN3, MESD, RWDD4, CCT4, ATP5F1B, TCEA3, COQ8A, EID1, CYB5B, KLHDC3, MRAP, TMEM208, HSPB6, DNAJB4, LMBRD1, MGST1, SEC61B, OTUB1, HMGCS1, CBR1, DDRGK1, PRKAR1A, DMAP1, SMCO4, MAGEH1, LDLR, SLC25A4, SGCE, HSD3B2, AK3, GBE1, PMPCB, CADM1, HES1, FDPS, POR, ATP5MC2, MT-ATP6

Column: mmc2.xlsx-Supplementary_table_2-Unnamed_5
Genes (284): MDK, ARL6IP1, TAGLN3, DPYSL3, PCP4, HTATSF1, EEF1A1, GTSE1, QDPR, SYT17, TMSB15A, INA, GDAP1L1, B3GNT4, FBLN1, GAP43, NSG1, CDK1, RTN1, KIF20B, SYT1, TCEAL7, CKB, MSMO1, ELAVL3, SCN3B, EVL, NRP2, SERPINE2, RPS3A, CLSPN, PCDH7, VSTM2A, HAND1, KIF2C, REEP1, TUBA1B, MLLT11, HSP90AA1, TTC9B, UBE2T, MAPK10, CYB561, GATA2, GRIA2, GNB5, MMD, PCNA, BIRC5, TUBA1A, PROX1, CDCA3, PHOX2B, PBK, NUSAP1, CCND1, TSC22D1, C1QTNF2, HMGN2, BEX1, BEX5, SLC6A2, DST, RGS5, FBP1, PEBP1, PGAM2, MIF, ACTN1, FHL1, EGLN3, CLU, UBE2C, MGST3, VIM, CELF4, S100A6, TMEFF2, NELL2, MARCHF11, THSD7A, RGS4, AKR1C1, HAND2, RAMP1, SYP, ZNF704, C1QL1, ASPM, TMPO, KIF5C, FABP5, VSTM2L, H1-0, CHGB, TAC3, PCDH17, DKK3, ARGLU1, AURKB, TRIM36, PKM, KRT19, LRRN3, GNG3, PLXNA4, TUBB4B, H2AC25, KPNA2, RPL3, CCNA2, TMSB4X, MCM7, TCEAL2, SNAP25, PCSK1N, STMN4, CHRNA3, CADM2, GNG4, TKT, STMN1, SHD, PRPH, PMP22, NEFL, NES, CRIP2, LRRC4C, CD24, STMN2, TUBB2B, NEFM, GAL, ENHO, BASP1, RAC3, PODXL2, ALCAM, ANK2, ARL4C, SYT5, BMPR1B, SLBP, ELAVL2, SHOX2, HMX1, ADD2, FAM162B, PHOX2A, CPE, RPL10, PPP1R1A, SCG5, TPX2, HOXC8, ANXA2, PRCD, RAB3C, CHGA, ARG2, TUBB4A, ENO2, DDC, ILK, CD44, MYBL2, ACTG1, EEF1A2, SCG2, NPDC1, APLP1, SOX4, ATP1B1, CYGB, HMGB2, NUF2, CD9, LY6H, NPY, CALB2, CNTN1, HMGB3, UBE2S, CDKN3, DLL3, LXN, TOP2A, MTURN, TUBB, ECEL1, ELAVL4, KNSTRN, ACTB, TLN2, SLC38A1, KIF21A, PRKAR2B, H2AZ1, CKS1B, TLX3, SLC18A2, TLX2, TMEM59L, DPP6, SOX11, MEIS2, MAP1B, CCNB2, FOS, MAD2L1, CRMP1, MAPT, CALM2, PCBP4, MXD3, SRRM4, FAIM2, UCHL1, PKIB, HRK, CENPM, GNAO1, PCLO, TG, FDPS, MAOA, MZT1, TAGLN2, TFAP2B, CKAP2L, POU2F2, DCX, ATP6V1G2, SMC4, GINS2, TMEM14A, GPR22, HMGA1, DBH, SFRP1, ICA1, NFIB, SST, SLC18A1, LDHB, THY1, TH, PRSS3, SCN9A, TUBB2A, H4C3, FABP3, NCAM1, NNAT, ARHGDIG, PRR11, GLCCI1, MKI67, GFRA3, SPOCK1, CYB5D2, NICOL1, CNRIP1, ASCL1, FSD1, OLFM1, ISL1, CADPS, HES6, PENK, MARCKS, SCG3, CADM1, MAB21L1, FRZB, GATA3, DUT, PGRMC1, TMSB10, BEX2, GSTA4, SEZ6L2, RBFOX1

Column: mmc2.xlsx-Supplementary_table_2-Unnamed_6
Genes (435): CCDC28B, EIF1B, PSMA7, RTN1, BLOC1S2, S100A6, GAL, NDUFS4, HAND2, MTUS1, DPYSL2, SMARCE1, NNAT, RABAC1, RAB3C, NDUFB8, HSD17B10, CFAP20, CARTPT, ATP6V1F, CKB, MTX2, C14orf132, RBFOX2, SLC18A1, DDAH2, GDI1, VAT1, DBH, DYNLL1, COPS3, TMSB10, SNRPB2, TIA1, PAIP2, UBE2E3, CFDP1, PCSK1N, GNG3, CS, EMC10, PGAM2, CALM1, MARCHF6, SRP14, SCOC, ARPP19, JKAMP, NREP, HTATSF1, MATR3, NDUFS6, TIMP2, DCX, CD9, MAT2A, CRMP1, COX7A2, ATP5F1E, DYNC1LI2, ATP6V0B, RTCB, CADM1, SLC25A4, PNISR, MCRIP1, OPTN, SEPTIN6, PPP2R5E, MAGED1, ZCCHC17, MAPRE2, TTC3, GET1, PJA2, PCMT1, HDAC2, COX6B1, NDUFA1, UBL5, DPY30, RPAIN, MAPRE1, L1CAM, INA, RAMP1, ATP5MF, USP11, CEP15, ELOB, MYL6B, NDUFB11, CRIP2, TMEM59, DYNLT1, RRAGA, TERF2IP, FIS1, AASDHPPT, SCG5, EIF4A3, PNPLA8, MZT2B, BEX2, NDUFB9, SNRPN, LSM3, PRNP, TMA7, PRXL2A, PAFAH1B1, EIF4A2, COX7B, ACYP1, RAB11B, GSTM3, PPDPF, RTN4, PEBP1, DCTN6, ATP1B1, QDPR, ATP6V1B2, PRAF2, ELAVL4, TBX3, IDS, SNAP25, NDUFS5, OLFM1, TUBB2A, STRAP, EMC7, TAF7, SUMO2, MAGED2, MDH1, CD24, RBX1, TMEM35A, STARD3NL, RGS4, NDUFB6, KPNA2, SARAF, HOXB5, SEC61G, MIEN1, VBP1, CACYBP, EDF1, ATP6V0D1, DTD1, MAP4, KIFAP3, EID1, GSTP1, CLDND1, PIN1, SCHIP1, PAFAH1B3, ACTR1A, PSMB1, SOX4, ATXN10, SEC11C, CIRBP, NIPSNAP3A, UQCRH, DCTN3, PSMB7, FAIM2, BASP1, NPY, PCBD1, TUBB, PRPH, ALCAM, ARL3, DDC, CLASP2, C12orf57, DSTN, HIKESHI, NDUFA5, ARL6IP5, TUBA1A, ACOT7, TAGLN3, RGS5, COX17, PLD3, TM2D3, ELOC, VAT1L, PPA1, BEX4, SCCPDH, HSBP1, MAP3K13, KLC1, PRCD, ARL4C, STMN2, PSMD8, GTF2A2, MORN4, CCT2, ARPC2, POLR2K, MRFAP1L1, DNAJB11, BRK1, LUC7L3, SMDT1, FGF13, VDAC2, ILF2, GRB2, PMP22, SERINC1, FKBP2, TH, SGCB, DNAJB9, YWHAB, RTL8C, CAMLG, AKR1B1, BBLN, GNG2, HMGCS1, CBX5, DDX24, KIAA0232, DNAJC7, RTN3, ACAT2, GAP43, TXN, MLLT11, PENK, ANK2, SUMO1, CCNI, NDUFB4, ACAT1, SYT1, TCEAL4, KIF21A, NDUFB2, MARCKSL1, DRAP1, YWHAH, MAP2, CDC42, SELENOW, JPT1, NSG2, MAPT, SELENOK, CAMTA1, NEFM, MAP1B, NDUFA12, SOD1, PHOX2B, CALM2, TPGS2, SEPTIN7, CRABP1, RCN2, FABP5, OLA1, NSG1, NCAM1, TCEAL7, ATP6V1E1, GABARAPL2, COX5A, YPEL5, UCHL1, ATG12, ATP6AP2, SVBP, MEA1, GABARAPL1, UBE2V2, TMSB15A, HMGB1, ETV1, HINT1, TRIM44, ZBED11, FAM177A1, GNB1, EIF4G2, MORF4L1, DCTN2, UBE2B, TSPAN7, COPS8, PET100, GATA3, FADS2, VAMP2, HACD3, STMN4, CHGB, NRCAM, ARMCX1, C11orf58, IP6K2, SYT4, C9orf78, MED4, UFC1, SAP18, DYNC1H1, FXYD6, IFI27L2, ATP5MK, GNAQ, NDUFB1, SEZ6L2, PGM2L1, RBMS1, NDUFV3, RABGGTB, POLR2B, SRP9, TBCB, NDUFC2, TSTD1, ACTR10, TUSC3, PRMT2, CD200, MIF, SCG3, GAPDH, CUTA, NHP2, PCP4, MAOA, ZNF428, BEX3, SKP1, KIDINS220, SYT11, DDX1, BLCAP, VDAC3, FKBP3, EMC4, PFDN2, MRFAP1, NEFL, TUBA1B, PITPNB, DYNC1I2, NDRG4, PKIA, PARVA, PTMS, CFL1, CHRNA3, TMEM14A, GNAS, PSMB6, SEC62, CD44, CCDC167, UQCRB, CCND1, NUDT3, CHGA, COX7A1, NDUFB7, ATP6V1G1, NDUFA3, WASHC3, ZNF331, MORF4L2, CNRIP1, ENO2, KIF5C, STMN1, YWHAE, DCAF7, YWHAQ, OCIAD2, RUFY3, APLP1, PSMB5, SCG2, USP22, NOP56, TUBB2B, YWHAG, MEAF6, PFDN4, CYCS, PTMA, MAB21L1, CYB561, PFN2, MLF1, DPYSL3, BCAS2, NDFIP1, FLOT1, PEG3, MAP1LC3A, BEX1, TRAPPC1, PSMA2, NICOL1, AP1S2, DLK1, CFL2, ENC1, POLR2I, DCLK1, COPS9, DYNLT2B, LAMTOR5, DYNLRB1, NBDY, ATP5PO, CNTN1, CHMP5, H1-0, COX6C, YWHAZ
